Source: Rummagene, which extracts columns of genes from supplementary tables. Genes are given as human symbols even where the study used another organism, and not in the table's order.

Genes (23): HNRNPA2B1 FMR1 TARDBP FUS RBFOX2 DHX9 TAF15 CSTF2T METTL3 DGCR8 U2AF2 HNRNPA1 ALYREF ELAVL1 HNRNPK SRSF1 HNRNPC IGF2BP1 IGF2BP3 HNRNPM YTHDC1 IGF2BP2 DDX54
Column: pone.0316109.s005.XLSX-Sheet1-Table_S2_ENCORI_predicted_NEAT1_interacted_RNA_binding_proteins

Genes (12): U2AF2 DDX54 RBFOX2 DGCR8 LIN28B HNRNPC HNRNPK ELAVL1 HNRNPM IGF2BP2 TARDBP TAF15
Column: pone.0316109.s006.XLSX-Sheet1-Table_S3_ENCORI_predicted_ATG10_interacted_RNA_binding_proteins

Genes (13): HNRNPA1 ELAVL1 DDX54 FUS HNRNPA2B1 SRSF1 FMR1 HNRNPC RBFOX2 U2AF2 CSTF2T IGF2BP3 TAF15
Column: pone.0316109.s007.XLSX-Sheet1-Table_S4_ENCORI_predicted_ATG12_interacted_RNA_binding_proteins

Paper: PMC11666005
